Gene lists read by software from the paper's tables and supplementary files (Rummagene). Names were converted to human gene symbols, whatever the organism studied; row order is not kept.

Genes (210): CCL5, MEP1B, FAT2, DLK1, ITLN1, COL2A1, FAM220A, LYPD1, OAS3, GML, OAS2, CCDC33, SAXO1, OAS1, BHLHA15, ILDR1, OASL, TMIGD1, TEX19, CHST4, FOXD2, CLDN14, PCDHGA4, DHX58, BATF2, DPEP1, FGL2, GBP5, DPP4, KLRD1, DUOX2, GPR27, REG3A, IL7R, KMO, PIPOX, CA4, ZBP1, PTPRCAP, FA2H, SLC38A4, SLAMF8, CHRM3, CCN5, SH2D2A, TRPV3, FZD9, MTUS2, RSAD2, ZNF365, KRT13, PSRC1, CCL11, MYOT, IFIT2, CACNG4, IFI16, FYB2, ZNF442, CCR5, PTGFR, AOC1, CSGALNACT1, STOM, GREM1, DDX60, AK4, PCDHGB2, SOCS1, KLRB1, CPXM2, ANKRD1, RASAL3, MGAT4C, CD5, XAF1, CHAC1, VSTM2L, ST3GAL4, SLFN5, LHFPL2, NOS2, HTR7, CLXN, TIPE3, PROM1, DAPL1, RTP4, ITK, DDAH1, GPR171, BRINP3, KLRC1, F13A1, CLSTN3, CACNA2D1, HPDL, PCSK5, IGSF10, TFAP2B, KCNJ15, S100G, SAMHD1, IL36R, LGALS2, UNC5D, USP18, AGR2, SIGLEC15, GBP4, PHF11, CLPS, UBE2L6, NFASC, STX19, IFIT3, APOL6, MMP3, IFIT1B, CAPN6, PCDHGB1, B4GALT4, CXCL10, CD274, CD3D, CD6, BST1, CHRNB4, SPDEF, IFIT1, GBP6, CDX2, SLC51B, TIFA, GGT1, HP, C2CD4B, B4GALNT2, PCDHGB7, TIMP4, IDO1, ELAVL2, FAM78A, DCSTAMP, HAS3, UBD, CCL17, TAT, CLDN8, MAL, ACOD1, STAT1, SLC6A20, PLAC8, RGS8, PCDHGB5, APOB, PDCD1, GPAT3, KCNAB1, B3GNT6, GRB14, B4GALNT1, SERPINA10, DERL3, RGS7, ASPN, TTYH1, ENPP3, REG3G, NEXN, FKBP11, SLC12A8, AXIN1, CST6, IFI44, DUOXA2, P2RY10, MAGI2, KLB, SLC6A11, ERMN, GIMAP1-GIMAP5, CPS1, PLET1, CACNA1B, WARS1, ENO3, GCNT3, TGM2, ISG15, PACSIN1, SGK2, KRT14, ADM2, RNF213, SHOC1, FAM3B, CALHM6, CIDEC, KRT6B, GBP7, SAA1, TBX20, POLR3H, IRGM, TRPM6, IRF7, GUCA2A, DIO2
Column: mmc2.xlsx-Table_S1-Unnamed_1; mmc1.xlsx-Table_S1-Unnamed_1; mmc3.xlsx-Table_S1-Unnamed_1
Caption: of KO and WT mice treated with DSS on day 7 and day 13 (**Supplementary Table 2**)  Supplementary Table 2

Genes (2487): ZNF385A, NSG1, CD55, BLK, ANGPT1, FBXL16, HSPE1, INHBB, DTX1, IL17A, TRPC1, TAT, TRIP13, RASGRP4, KCNH2, FHL3, B3GNT3, C11orf96, SCD, NDRG1, SLC9A7, GNAL, PIP4K2A, SLC7A14, LMCD1, ZNF705A, IQSEC3, RCSD1, HSD11B1, PXDN, ADCY3, PCED1B, PCDHGA5, C1orf216, FXYD3, GAL, MEOX1, KCNS1, IGFBP4, CD276, IL11, APLNR, GINS1, STUM, SBNO2, FXYD5, IDO1, DACT1, PALMD, ST8SIA4, PPY, KCNC1, PRKG2, TRPC4, B4GALT2, PPRC1, CD69, SPRR1A, C1QL1, C1QTNF5, PNLIPRP2, PSTPIP1, PAPPA, EVA1B, ZFHX4, SLCO3A1, IL1R2, GIPC3, PARP8, LYN, POPDC2, MAFB, DOCK4, PRDM6, TENM3, PRPS1, GRIA4, HIC1, FBLN5, CD300LF, KCNQ2, SEMA3G, PTAFR, RGS5, BDKRB1, PLEKHO2, MFNG, SV2C, CD3G, PGBD5, SLIT2, MMP11, GRAP, DRP2, DRAXIN, ACKR4, RARRES2, P2RY10, KCNQ4, CADM3, NCKAP1L, RAB3IL1, CCDC85A, PADI2, R3HDML, CHST12, SIGLEC9, LRG1, ABTB3, EGFLAM, HAS1, IL6ST, CD86, PRR22, SLC39A4, HOXB4, IER5, SNX32, KIF3C, PTPRB, SYK, PRRG3, TCERG1L, DCLK2, GGT7, EDNRB, LGI2, HMGCS2, ZBP1, AHI1, MMP12, SLC35D3, MCM4, BMP4, PROM1, SPTSSB, PIRT, GRIK3, PRRG4, VPREB3, DOCK2, QKI, RUNX2, DZIP1L, JPH3, CSF1, ALOX12, MAP7D1, HSPB8, FCGR2B, ADAMTS4, FAM13C, MS4A6A, PRICKLE2, ISX, FGFR1, TULP3, MARVELD1, GAS1, FRZB, SYT1, OSMR, LIF, PITPNM2, ITIH3, SLFN13, RASGRF2, NLGN2, HESX1, CCND1, EGFL6, FSTL1, NXPH3, ARRB2, RIPOR3, KCNIP4, GPC2, ATP8B4, PCSK9, DIRAS2, NOTCH3, TF, RAC2, ARNT2, LMTK1, RASGRP1, KIRREL1, GCAT, PGLYRP2, IL2RB, MVB12B, GADD45G, TMEM266, TLE2, NPTXR, SLA, HELLS, CHAT, SOX18, PARP14, EIF1AX, ZMYND15, ITK, IFI16, TGFBR3, CHRNB4, HROB, SYT5, TM4SF4, CALCRL, EFS, BTNL2, EDNRA, PPP1R14A, PCSK1N, IFIT1B, CA11, FAM3B, BYSL, SLC34A1, GFPT2, RNF24, CASP8, S100A4, WDR75, RGS14, AMPH, PAK6, SFN, PPP1R15A, SELENON, ADAMTSL4, BMP7, HCK, CP, NLRC5, ANTXR1, COL15A1, PHOX2A, CHST11, RRAD, SPRY4, IFITM3, OBSCN, MAMDC4, LTF, MZB1, CYSLTR1, COL5A2, GREM1, DNAJC6, GP1BB, NHS, OLFML3, FYN, REEP2, ANXA6, ADAMTS2, SLC39A10, APOE, CCN4, FIGNL1, TMPRSS5, KCNQ3, PILRB, ASB2, ZNF296, ANXA1, GPR141, CCL2, RIMBP2, IL18R1, TNC, FFAR1, MEX3B, PPAN, ANKRD6, EPHA5, PRUNE2, ARHGAP15, CCDC3, CPEB1, KRT20, PTH1R, EBF1, INHBA, TLR6, ADGRB1, TNFSF8, ARHGAP4, TLX2, AEN, CD19, COL12A1, ADGRL4, PLEKHS1, P3H2, PPIC, HMGCR, LOXL4, SLC9A3, MYBPC2, CNTN1, KLHL29, GEMIN6, GUCA2A, PLD4, FAM110B, PSD, TMC3, IL1B, MTCL2, ARHGEF9, CHRM2, SERPINA3, PRRT2, GRHL3, PRAP1, MAP1B, SST, TMEM47, RFTN1, NOP56, ADORA2A, IL27RA, ITPRIPL2, AGTPBP1, FNDC4, CAMKK2, PAPLN, SLC1A4, SLAMF8, CD7, SLC22A17, SPI1, KIF26B, EBF3, NECAB2, CYP26B1, SNRPA1, MMP7, SLC7A2, EXOC3L2, TNFRSF13C, LCP1, RUNX1, HLA-DQA1, PTPRC, CYP51A1, EVX1, DUSP1, PNCK, RHEBL1, FAM220A, CCK, MATN4, PLA2G7, MREG, FAM162B, TRIM47, SH3PXD2B, CARD9, CD300C, SAMSN1, ARMCX4, ABLIM3, PI15, ATP1B2, CHAF1B, COL4A1, PKHD1L1, MTMR7, FAM107A, KCNH3, TUBA1C, GPR183, IFRD1, TMEM179, POLR2L, PCDH19, MEST, TBXA2R, NPNT, GRIK4, REL, S1PR4, ABCA8, PTPRN, FAM234B, CCL19, SLC9A4, DDAH1, CYBB, PTPRS, COL6A5, WNT5A, PCSK5, CRTAC1, ITGA2B, ACACB, FAM163A, IPO4, DGAT2, LRRC25, TRIM7, FLRT2, GCH1, COL5A3, WT1, TRERF1, SPATS1, TPH1, FCGR1A, EGR3, DZANK1, UCHL1, NUPR1, FSCN1, UCHL3, SGCE, TRIM40, TSHZ3, SMPDL3B, GPR18, NPAS2, TLR9, TREML2, SCN2A, PDLIM4, CDC6, PLVAP, MAPK8IP1, HMOX1, GPRC5B, TAP1, LRRC3, CD74, CD300LD, KLF10, AKAP6, HCAR1, ZNF580, EMP1, SIRPB1, CERS3, TSPAN32, FRMD6, C21orf91, TPRN, FCMR, PLXDC1, FCRL5, ETS1, GLIS3, CEND1, OCSTAMP, USHBP1, CHST13, FN1, ENKD1, HSPD1, KDELR3, B4GALNT1, CSGALNACT1, MSC, THEM6, PENK, CHTF18, C1QA, TOGARAM2, GPR37L1, APLP1, NFIL3, KCNA2, SLCO4A1, PRSS12, CDH6, MRC2, HCLS1, FOXO6, GNG4, PTK7, CACNA1H, FAM117A, TUBA1A, AKT3, BTK, IFI44, FGR, TREM2, STMN3, RASGEF1A, AGAP2, DUOXA1, RMI2, C1orf54, CHD5, GPX3, TBX3, GPNMB, GFRA1, ZNF641, ADAMTS7, SRM, MRGPRE, CCDC141, FAT3, PCDHB15, CD44, FGD2, RAD54L, ADAMTS9, SH3BP2, AZIN2, TRIB2, CRISPLD2, PLAGL1, DOCK10, DNASE1L3, VAV2, IER5L, MARCHF1, CNRIP1, CD274, MCTP1, KLHL6, INA, SERPINB9, PYGL, HLF, CAMK2B, EXO1, SMTN, PLP1, TRAM1L1, AVPR1B, JPH2, ARID3A, GDF15, KCNQ5, GDAP1, C1QC, DOC2B, ARC, SLAMF9, PDYN, ALDH1A3, ADAM8, PACSIN1, GNG2, FAM184A, HYDIN, GSTO1, NKG7, RHOV, NEURL1, CHST3, FAIM2, NOTCH2, ARHGAP22, HDC, FCER2, USP11, NMNAT2, MGAT4C, IFNAR2, TRPV2, TLCD3A, RNF183, CADM1, EHD2, GCNT2, SERPINE1, TRPM3, RHOBTB1, BDKRB2, SYT16, GGT5, CALHM2, SELL, NAPSA, MMRN2, COL27A1, SLITRK6, S1PR1, ZEB2, SCN11A, PDZD4, CALB2, APCDD1, BASP1, COL4A2, DPT, ZNF25, HAS2, CPED1, CCR6, KMO, ETV1, ATCAY, RUBCNL, TMEM176A, LPCAT4, BMP3, LMOD1, CAVIN3, PROB1, SH3GL3, AXIN1, ZNF449, DSCC1, HDGFL3, CXCL16, F10, HMCN2, ATP8B2, NAT14, JAG1, AKNA, SLAMF1, SLC4A3, LONRF3, DOK2, PPP1R16B, ZNF750, PITX1, ADAM22, PDE4B, NFAM1, CAMKK1, GKAP1, H3C8, ARHGDIB, CACNB4, HTRA3, RHOJ, GPC1, GART, IL18BP, SNCG, FAM78A, NR2F1, NOVA2, FABP4, CHN1, FBN1, NCOA7, DMPK, SLC7A9, OLFM2, PLXNC1, ENTPD3, CNTN2, NDRG4, E2F7, SEMA4D, GBP6, MARCHF4, KALRN, SYDE1, SERPINH1, KCNG4, DUSP7, SH2D3C, OLR1, WDFY4, MFAP2, LPIN1, FGD3, MTHFD2, CCR4, CYS1, MMP2, DUSP2, COLQ, FFAR2, OGDHL, PDLIM7, SH2D2A, DMXL2, LAX1, ELAVL4, C11orf86, DPYSL3, MCM3, CKB, ADGRL3, OAS3, TTYH1, SPIRE1, SUSD1, ST6GALNAC5, PREX2, NOS3, ZEB1, RIT2, HYOU1, NGB, BANK1, LDB2, EGR1, C3, NLGN3, MSR1, FAM167A, RRM2, EIF4E3, NT5C1A, INSYN1, EREG, CYTH4, RASGEF1C, TSPAN4, IFIT2, VILL, PDCD1LG2, SARDH, SYT17, VSTM2L, HAVCR2, CD72, CRMP1, MEFV, ADGRF5, NBEAL2, CNGA3, SCRN1, SYT13, TTN, JDP2, RGMA, PTPRCAP, IGFBP5, ASAP3, ZG16, RASL11A, SHISA4, SAMD14, GML, RILPL1, FDFT1, ACSL4, GUCY1A1, NKAIN2, ANXA9, GPRASP3, MYT1L, CALR, EPHA7, PDGFC, REM1, CD180, MS4A12, MUSTN1, FIBIN, LRP11, PXDC1, GPR153, BFSP2, GIMAP7, WAS, KCNK6, BEND5, DLGAP1, GBP7, CACNB2, RASSF5, CLDN4, CD80, PCLAF, RGS17, BIN2, IGSF21, PLXND1, CCBE1, TMEM200B, N4BP2L1, SEMA3F, SIDT1, TGFB1, HECW2, KLF2, TDRD1, COL6A1, WWTR1, RUNX3, SPOCK2, POP1, ASTN1, MEDAG, SSBP2, PTPN7, PGAP1, MME, CYFIP2, SMOX, MAP3K19, MAPRE3, POFUT3, DCN, HEATR1, CLEC12A, STAT1, CIITA, ARHGAP25, CHST2, HSPA12A, A2M, PKNOX2, REEP1, PLAUR, SEMA6B, GPR55, FOSL1, ARG2, MAP7D2, ZFPM2, SNTB1, CXCR6, SEMA6C, SLC16A2, LYZ, F2RL2, WNT4, PCNX2, CCDC102A, CCDC9B, MXRA8, VWA7, RET, PPM1J, TEK, LDHB, SLC13A3, HBB, PTPN14, PLAAT1, GPRIN1, NCAM1, APOD, TARM1, MSN, NPL, SPINK4, CFAP44, CXCR2, ICOS, BRSK2, PLEKHM3, MAP1A, PDE9A, FOSB, LTBP1, ANKS1B, CYGB, TOX2, TACC1, FAM171A2, FOXP3, E2F1, ADAMTS12, SLC9A9, NMU, EVI2A, SERPINE2, SHANK3, TMEM132E, NFKBIZ, ABCC9, DENND5A, DUSP8, ACAP1, RAI2, SRPK3, CD79B, FABP6, FOXL1, BCAT1, ITGA11, FAM171B, DUOXA2, DSC2, LATS2, NBEA, NTNG2, HIP1, RIPK2, KCTD12, ARID5A, C1QTNF1, COL1A2, TRMT61A, RAB7B, GUCY1B1, SLC7A5, RINL, ALDH1A2, APBB1, TMOD1, TMCC3, NEXMIF, IFIT3, CYP2R1, ADCY7, CPN1, DDX39A, GBP3, LHFPL6, POPDC1, UNG, HP, PIK3R6, TMTC1, ODC1, ADCY4, DIXDC1, DDR2, PPM1L, JAK3, CDH19, SYNGAP1, PAK3, DUSP9, KNDC1, ACOD1, ATP1A2, SLC15A3, SYNDIG1, YPEL2, PIMREG, PCDH10, CPE, JAG2, LTB4R, FGF9, CWH43, PLAT, CCL5, HSPB2, ADM, CCDC86, CPNE8, EFR3B, RETNLB, LAPTM5, MCM10, HLA-DOB, ITGB8, GPR84, ARG1, KLK8, MCUB, ARTN, ADAM33, ANXA2, ART3, FOXF2, NBAS, VWA5B1, ATP2B2, NFKBIE, VMP1, TMEM176B, WDR12, CLEC5A, GPX2, CASTOR2, MAPK8IP2, FCRLA, TM6SF1, MINAR2, SPN, ATP1A3, APOL6, FBL, SLC10A4, NEGR1, KCTD15, CACNA1G, PGLYRP1, GPR171, IL22, POU2F2, TSPYL4, SPIB, TUBB6, CORO2B, PITPNM1, SLPI, LIX1L, TNFSF13B, NXN, RIPOR2, CACNA2D1, TRPA1, EML5, ARHGAP30, SEMA7A, SRPX2, TGFB1I1, PLCB2, C3AR1, TMEM119, FRRS1L, CHAF1A, DYSF, STOM, BCL6, HAAO, EVA1C, LAMA3, FAM43A, TMEM178B, DOCK3, KCNN3, GDF11, PRRX2, GALNT18, RDH12, SLIT3, MMS22L, ARHGAP20, SPEG, MMP9, HRH2, LY6E, MRAS, ARHGAP23, GPRC5A, IER3, FAM131A, CD109, TMCC2, ADAMTS6, AJUBA, PPP2R2C, MLKL, MVD, IL5RA, CRLF2, SNTG2, SPON1, CCT3, CD5, PPP4R4, PADI4, ST3GAL5, PARD6B, NCF4, ALOX5AP, MOV10, AOAH, CUL7, ADCY2, ZNF710, BHLHA15, CERCAM, PLXNB3, LIG1, STAT4, ZDHHC13, MUC2, SCUBE3, DIO2, SGIP1, TRAM2, RNF225, P2RX1, TBX2, CNR2, PIK3IP1, CAPN5, NKX2-3, GHRL, TRIM29, GNL3, CCL4, ANKDD1B, PRDM1, CD177, FSTL5, RSPO3, ZNF366, PLCG2, UPK1B, IL2RA, TMEM158, LAMA5, RPA2, GJA1, PRMT2IP, GPATCH4, POLR3H, DTX3, ELAVL3, MSRB3, EIF5A2, RTL6, ASF1B, SLC28A2, THBS3, AACS, EHD4, CPNE2, FAXC, LGALS3BP, DPYSL5, C1QTNF7, TASL, RNF144A, SYT4, ENO2, ADAMTS10, SYT12, POLE, UBASH3B, TIE1, ATAD2, GRIP1, TTC39C, PTGER2, GAPT, PRKAR2B, KYNU, CLEC4A, EPN2, SVOP, LGMN, F13A1, FBLN1, SNAI2, HLA-DMA, SEZ6, CARTPT, LTB, SYNDIG1L, SNX20, LRCH2, MAMDC2, FAM20C, ACKR2, NGFR, CLCA4, LMO2, TGM1, MAP4K1, COLEC10, SOSTDC1, HVCN1, CTNNA2, SCN2B, FLI1, MMP10, ANGPT4, TIMP2, PGBDF, DPP6, KDM5D, NR4A1, SIGLEC10, ADORA1, SCN5A, COL13A1, DBH, MTAP, DBN1, ABCA9, CLEC4E, HSPB1, LILRB3, B3GNT9, NDN, B3GALNT1, RAB44, SNAP25, GPSM3, VCAM1, FAM167B, GSAP, TMEM204, PDGFRA, SLC2A12, ARL4C, IDI1, IL6, KLHDC8A, SRCIN1, SMOC1, RASL12, RDH16, MTUS2, LRR1, PLXDC2, MS4A4A, GPX7, RPP25, MMP3, RASL10B, FBLN2, PRELP, G0S2, RNF150, TREM1, CALHM6, ASNS, SHC2, GPR173, SASH3, IKZF3, CHRDL2, STAP1, FGF2, TWIST1, KRTAP13-2, MEGF11, CBX6, LHFPL4, CA5B, XAF1, PLET1, IL33R, MCM6, FMNL2, CLSPN, MYOT, PSAT1, NETO2, CHL1, STX1A, ARHGAP9, C1orf162, LOXL2, SPTBN5, ARHGEF10, IL10, PTPN5, PSMB9, FDPS, UNC5A, KLRB1, ECSCR, SLC14A1, CAPG, KCNB1, GLIPR2, RNF122, PLCD3, JPH1, F2R, ECE2, PHOX2B, IZUMO1R, AMIGO3, DKK3, OSM, HDAC9, CYP7B1, SH3KBP1, CHRD, RBMS3, ZCCHC12, PPFIA2, DUSP10, CAPN12, FGL2, CD47, NCCRP1, RGL1, ICAM2, LY86, GEM, ZDHHC8, DNPH1, BCL2A1, RASSF8, IFFO1, CXCL13, DHX30, TMEM150A, GRM6, ANKRD1, CCDC136, MEGF9, HHATL, LACC1, ADGRB3, C19orf38, GRB14, SLC29A4, PPP1R3F, DENND4B, KHDC3L, CD300LB, PPP1R18, ABCC5, SOCS1, DNM3, KRT7, PLIN4, SVIL, TIFA, GRIP2, FLT3, HOXB2, KCNMA1, KCNJ3, COLEC12, PLXNA1, HCAR2, CACNG7, PTPRT, STC2, SDK1, NRROS, PDGFRB, CD22, RSAD2, DRAM1, HDAC7, VGF, ADCY5, TFEC, NEFH, SLC25A4, PRR5L, OR2V1, NEFL, PMEPA1, ZNF469, ZNF423, GPR176, ZNF503, EEF1AKMT3, CTLA4, DNAAF9, MYH10, EVI2B, BST1, HLA-A, RTN4R, TUBB4A, SUSD5, SCG3, DMKN, FABP5, SOX17, CD163, IL4I1, LUM, ME1, RENBP, EGR2, INHA, MSLN, AK4, LRP8, SLC35F1, CD83, EPHA2, SLC43A3, MDN1, CD2, MEGF6, KRT80, PLEKHB1, VWA1, ANXA5, EXOC3L4, COL24A1, RSPO1, VASH1, MARCHF3, PCDH7, ITGA5, TPST1, B2M, SNX8, PLD2, CD101, IL33, SLC12A4, CXCL10, PLCL1, TTC9, CEACAM16, GRP, PDXP, XDH, AFG2A, RASGRP2, SLC5A5, ITPRIP, RASAL3, TNFRSF1A, NPR2, RASSF4, TNFAIP2, CD53, LYL1, ADA, GIMAP1-GIMAP5, BICC1, CR2, TBKBP1, IGFBP7, AMZ1, SLC16A7, SCN9A, BGN, WASF3, IL16, KRTAP3-1, CNR1, GPR27, CUL9, CLEC7A, STC1, RASIP1, LTA, HK2, CEMIP, LAT2, UBD, PARP9, FILIP1L, DMTN, ADAM11, ALAD, NDST4, PRR7, ADAM19, PRDM11, SMS, CCDC39, CX3CR1, SMARCA1, CCR7, SULT4A1, RHOBTB3, RPS6KA2, ADARB1, IGF2, SYN1, GBP2, CDK5R2, KCNH1, CHI3L1, LCN2, SLC25A31, TBXAS1, ZNF660, CCDC80, CYP4F2, KCNJ8, SAXO1, GRIK1, TUBB2B, SELP, MAP2, FGF7, SERPING1, LTBP3, RND1, TEAD4, EPGN, PEG3, FERMT3, AXL, ST8SIA1, RAB37, NANOS1, DTL, LOX, PECAM1, HOXB7, RBMS1, MRC1, ITGB2, HTRA1, ITGA4, EIF4EBP1, DDO, ADGRE1, ETNPPL, CD3D, MEIS2, ITPRIPL1, RRS1, DISP2, OMP, SDF2L1, C1R, GDA, RNASE6, CCDC88B, NLRC3, SKIL, CFH, PLA2G4C, FST, AAAS, SNN, LGI4, DNM1, FYB2, SOX10, ARHGEF25, IGSF6, ICAM1, DSE, OLFML2B, GPR22, TESPA1, LCK, SCN3B, TNFRSF12A, SLC2A3, CASP4, TNFAIP3, COL1A1, CDC7, PIH1D2, CD4, PRR16, USP35, ALPL, CKS1B, KBTBD6, CD3E, SALL2, TMEM151B, LSM2, PCDHAC2, GLI3, VSTM4, ITGAX, DMBT1, EMILIN1, SIPA1, PTGIR, CCR2, NLRP3, BLM, LSS, SCG2, TNFRSF9, C1QB, EFNA5, ANGPTL4, MPP2, SMAD9, S1PR3, WNT5B, CXCL14, ARHGEF17, CXCL2, RIPK3, NALF1, C15orf62, SLC4A11, DCTD, UPK3B, EYA4, LAMA4, COL28A1, SPNS2, NCKAP5, DUSP5, RRAGB, NUMBL, CSPG4, LRRC4C, FANCA, DHRS9, NPR1, ENPEP, ABCA5, GNA14, UPP1, DAAM2, ZNF354C, MYLK, CD84, FYB1, JAM2, FPR1, WIF1, CD244, FLT1, KCNJ15, CHST14, ASPRV1, VSIR, PHLDB2, SYNGR3, PHYHD1, HGF, TMEM252, EMID1, SLC7A1, ARHGAP45, SFRP5, STX2, PLTP, IGSF10, APPL1, DUSP4, LAMC2, ENPP2, CCL3L3, BMP1, C2, SPPL2A, CGAS, SYT11, TRPC3, ADD2, PIK3R5, NOS1, CASS4, P3H1, RASSF2, SEPTIN3, NME1, SLC39A6, TLR7, PTK6, C6orf141, S100A8, BATF, SPP1, OAS2, TMEM200A, DUOX1, STING1, CD40, DKK2, RIMS3, TPBGL, BMP5, IGFLR1, IL36G, SHC4, PTGES, RHOH, PPP2R2B, GIMAP6, HSPG2, APC2, ANGPTL2, BATF3, CAVIN2, CLU, FREM1, ITGB7, GRB10, INSL3, MYO1G, NAB2, ADGRF1, IKZF1, SLC7A11, CHN2, NFKBIA, RBP1, TMEM255B, DDX60, NRXN1, EPOP, CMKLR1, STEAP4, GRIK2, FNDC10, CCN3, CDH2, GBP5, ISLR, AMIGO2, CKAP4, GNAO1, KCTD1, ALOX15, TAF4B, CA8, TAC1, TRIM15, SH2B2, GPR162, SCUBE1, ANKRD13D, PTPN22, ADAMTS1, CCR1, APBA2, SLC8A2, TNFRSF11B, NRP1, ANKRD33B, LVRN, CDH3, CRELD2, CD300A, SLC38A9, TRIM35, P2RX2, THBS1, TPBG, EBI3, NOS2, SORCS1, PAQR8, PSTPIP2, ANK1, NFKBID, ISG15, GPR174, ZFP57, IPCEF1, EMB, KCNJ5, TEX15, SYP, IL18RAP, SOD3, SCHIP1, ALPP, PODNL1, CAV2, CPXM1, IL4R, IL12RB1, LIPK, MUC13, GPR155, HAND1, PLXNB1, TUBB3, PLA1A, NRN1, MYO5A, TMEM100, SGCB, MAN2A2, DMWD, ITGAM, LRRC8C, NALCN, TRNP1, TIMELESS, BTLA, SPRED3, TGM2, PCDHB14, PROCR, SERPINI1, PIEZO2, MEF2C, ZBTB7C, HLA-DRB5, FCHO1, PRKAR1B, TMEM59L, ADAMTS3, PAQR6, HSPA2, ADAMTS14, ZCCHC18, NID1, JCAD, FBN2, VAT1L, MAPK12, EHD3, BGLAP, AK1, USP18, APOBR, SCARF2, COL22A1, HTR7, FGF13, PTGS2, RELT, CACNA1C, CYYR1, NSF, BMPER, MARCO, SIGLEC1, EMILIN2, LRRN3, TAFA5, LOC728392, GPR132, C5AR1, RIMS1, RGS4, ITGB6, SFRP1, OTULINL, CACNA1I, WDR62, ADCY1, DUT, DNA2, RYR2, EFEMP2, GBP4, SLC51B, PID1, AOC3, MAP6, LAMA1, BARX2, TMEM71, ZFTA, COL5A1, MCAM, DACT3, FGD5, LARP6, B4GALNT4, IFIT1, RDH10, FXYD7, ST3GAL1, GZMA, ST3GAL2, ADRA2A, LSP1, PLXNA4, SAA2-SAA4, KIF26A, WDHD1, CXCR4, STAB1, ISL1, LOXL3, SV2A, PIEZO1, FAM124A, GPX8, LDLR, DCHS1, GARNL3, PLEKHO1, PHF11, INSIG1, THY1, TCP11L2, GALNT3, LITAF, TNIP3, CFP, PPP1R3C, LGALS9B, HBEGF, TTC28, GPSM1, KIF5C, PARVB, PHF24, VASH2, EEF1A2, ECM1, IRF4, RCN1, PKIB, RGS1, NCF1, MID1, CREB5, CCR5, PLOD2, PCYT1B, CSF3, DDX3Y, LRRC55, CCDC71L, ENG, RTN1, LPAR3, TMEM198, HSPA5, FGF10, SLC25A45, SSH2, ST8SIA5, DMP1, GJC1, LIMD2, PCDHGB2, SELE, DHRS13, IRAK3, LRP3, WASF1, BCL3, MYCT1, CAMK4, SACK1F, C18orf54, CSF3R, B3GNT8, RNF39, TNF, TMIGD1, FAM110D, CDC42EP2, AFF3, MYL7, VAMP5, TYROBP, LRRC32, BATF2, NCS1, SNAP91, RGS12, TIMP1, CA12, ADAMDEC1, DOK3, MARCKSL1, MR1, PHLDA1, CLSTN3, GPR65, ELK3, PBDC1, C2CD4A, AEBP1, SSPN, FPR2, IL1R1, FERMT2, CIDEC, IL3RA, JAM3, PCBP3, LEO1, MYO1F, NINL, FOXS1, ADAMTS5, ADORA2B, EGFL7, TM4SF1, SULT6B1, NR4A2, ARL5C, EDN3, CCNE1, MAB21L2, HLA-DMB, IRGM, AKR1C3, PREX1, CD8A, SDK2, CD14, CELF2, FOLR2, DUSP26, OLFM1, TLR2, MGLL, HLX, CDT1, DNAJB13, LAT, H6PD, ESAM, IL2RG, PCSK2, CEBPB, IRAG1, GYPC, GPM6B, PHACTR1, TSPYL5, SLC11A1, ATP2B4, GRAMD2A, SATB1, COL6A2, SHANK1, HOXB5, PLPP3, CLEC6A, SDC3, TRIM10, ARMCX2, IFT81, BMAL2, INPP5D, PIK3CD, PLA2R1, CPNE4, PARVG, STRA6, UST, ADAM23, SCIMP, TRPC6, DNMT3L, GALNT16, CNN2, DEF6, CMA1, TC2N, CCL20, SLC16A3, TRPS1, BACH2, SHF, TRAF5, CXCL12, CYRIA, OASL, ACKR1, NECTIN1, TBC1D9, TTC7B, IKZF4, PLEK, DTX3L, MCM2, IL13RA2, NELL2, ZNF334, SOBP, RORA, GCNT4, LAG3, GPR4, CLSTN2, TGFBI, LPO, KCNAB2, NTM, NCAM2, CD48, HTR3B, CDC45, CCL22, CHADL, OOEP, CSDC2, ANO5, LONRF2, SLC6A15, SPARC, STEAP1, TACR1, TMOD2, POU2AF1, C2CD4B, ANGPTL1, IRF1, IDE, CCDC8, HOXB3, PDE1C, PDE10A, NOC4L, GABRG3, DUOX2, FBXO41, DPEP2, FZD3, GIMAP1, NTNG1, SCUBE2, SUSD3, FAM78B, APOLD1, CD79A, SCN7A, MS4A7, DAB2, STX11, GIMAP8, COL18A1, P3H3, THEMIS2, MMP28, RECK, PCDH15, PRSS27, SCARA3, LBP, DGKB, TMEM237, CARMIL2, IFT57, TIMM8A, CD38, H1-10, ERO1A, NSG2, CILP, NMB, RBPMS2, SNCA, NUP85, ZCCHC24, YPEL4, STAC2, SCN1B, MFSD2A, TNFSF12, MED12L, TMEM156, MOXD1, RAB34, FCRL1, MGP, KRT36, SLC18A3, GFAP, PDPN, SH2D5, CSF1R, TMEM154, BEGAIN, TSHZ2, ADAMTSL3, SLFN12L, PLEKHG4, ALG8, CD6, MRTO4, GLI2, SSC5D, TSPAN2, LRFN1, P2RY13, CBLN2, PGF, VIP, HPCAL4, TNFRSF8, TTBK1, TMEM184C, CH25H, KCNG1, MANF, KCNMB1, ADGRG6, KRT222, GRK3, FILIP1, GDF10, FLNA, HPCA, HAND2, TRPM2, AP3B2, PYY, MRGPRF, ITGA1, CMTM3, FCGR2A, SGK2, NRP2, PCDHGB1, NLRP12, MCEMP1, LRRC75B, MS4A1, MYRF, HSPH1, PRKCB, CDYL2, PIK3C2G, COL3A1, GGT1, HEG1, C1S, F2RL3, CADM4, C5AR2, HMGCS1, MAP9, PAX5, RHOF, GAP43, MMP25, TRO, FFAR4, PCDHB16, CLIP4, PIK3AP1, CLEC4D, GPR68, CORO1A, LAIR1, NFASC, PIM1, SERPINB8, UNC80, RBPMS, NLE1, RAB6B, CEBPD, RGS2, OLFM4, MCM5, GRIA1, FOXD3, CACNA1E, KCNE4, PRPH, TRIL, KCNJ12, MYC, CDR2, PSMB8, NOD2, SLC5A9, S100A9, COXFA4L2, AKAP12, TIFAB, SLC7A6, SLC36A2, TBC1D10C, DUSP6, BAIAP2, RTP4, MDFI, RHBDL3, CENPH, PDE1A, UNC79, TIPE2, CCR9, SPATS2L, IRF5, SOCS3, PFKFB3, SULF1, SPON2, DLG2, FXYD1, TSPAN11, HK3, MAB21L1, ARAP3, LTB4R2, PLEKHA4, RRP12, GLIS2, ZKSCAN2, TMEM132A, MARS1, LILRB4, IL1A, PCLO, CD93, SLC16A6, LHX6, KCNJ10, CARMIL3, HAP1, FBXO2, ITGB3, DOCK11, TACR2, ADCYAP1R1, CLCF1, FAM20A, COL6A3, GOLM2, GFRA4, CHSY1, FUT2, IL10RA, SAMD12, UGGT2, GNB4, SMIM3, NIN, CAMK2A, CHRNA3, DLG4, PASK, CXCR5, EMP3, ENTPD1, HHIPL1, KHDC1L, MMP13, CDK14, CHAC1, SPHK1, LY9, FMNL3, CXCL6, MPEG1, PDZRN3, RASGRP3, AUNIP, EVC2, ATF3, MIF, CASKIN1, CADPS, CD37, FCER1G, ZC3H12A, CD68, VCAN, LPL, NRIP3, NKD1, CSF2RB, NREP, PRSS22, PDE1B, ARSI, ASIC2, NAP1L5, RANBP17, TNFRSF13B, PLAU, BRINP2, VIM, ADAMTS8, GPR146, E2F2, SLAMF6, HTR2B, DAGLB, RAMP3, SLAMF7, SMTNL2, ELN, LSAMP, GRAP2, HLA-DOA, UBE2L6, VSIG1, GLIPR1, HS3ST1, DEPDC7, GPR161, TNFSF10, LY6D, GPAT3, TMEM229B, CDH11, ACAT2, FZD2, LRRN2, APBB1IP, MACROH2A2, GALE, NCKAP5L, PFN2, TMEM140, CXCL3, EVL, PCDHGA10, VANGL1, VAV3, DSG3, ST8SIA3, SIRPA, GNA15, CEP85L, CPLX1, ACKR3, MATN2, ZAP70, ARHGEF6, PELI3, POSTN, RAMP2, OTUD1, SLC10A6, NHP2, PRKD1, PLCB1, RNF157, MAP3K6, LAMC1, SNAI1, NUCB2, POU3F3, LAMB1, RANBP1, SLC2A6, UHRF1, CCDC88A, CDH5, CTPS1, TRAF3IP3, CARNS1, LIMS2, LPXN, HLA-DQB1, DNAH17, HERC6, NR4A3, PILRA, GJB2, ATG9B, TNFSF11, ROBO1, NRXN2, CPT1C, MMD2, STBD1, HTR3A, NNMT, IL21R, COL7A1, SCARA5, NXPE3, DLC1, IGF1, AIF1, MPPED2, CFD, EPDR1, SULF2, BEAN1, CTHRC1, RGS9, ITGAV, MAPK11, IL7R, ITGAL, CLIP3, LRRN4, TMEM130, DMGDH, ABCG4, PRKCQ, TUBB2A, TRIM5, ARHGAP24, SLFN5, RAB3C, WARS1, FEN1, SELPLG, SAMD5, CSTA, LCP2, B3GALT5, P2RX6, SEPTIN4, KCNC2, APBA1, MYRIP, AREG, TGM5, PDLIM2, FKBP10, USP50, GATA3, FOXF1, SLC44A5, MAPK4, MMP19, KIF5A, TNFRSF1B, GRWD1, SMARCD3, GIMAP4, DNER, RCN3, ADGRG5, MMP8, AP3M2, LMX1A, MFGE8, CD200, SMIM1, KIF1A, UNC5C, LIMK1, ADAM12, CTXN1, SRPX
Column: mmc2.xlsx-Table_S2-Table_S2_List_of_DEGs_in_the_colon_of_mice_treated_with_DSS_at_D7_and_D13_relative_to_their_WT_untreated_counterparts; mmc1.xlsx-Table_S2-Table_S2_List_of_DEGs_in_the_colon_of_mice_treated_with_DSS_at_D7_and_D13_relative_to_their_WT_untreated_counterparts; mmc3.xlsx-Table_S2-Table_S2_List_of_DEGs_in_the_colon_of_mice_treated_with_DSS_at_D7_and_D13_relative_to_their_WT_untreated_counterparts
Caption: of KO and WT mice treated with DSS on day 7 and day 13 (**Supplementary Table 2**)  Supplementary Table 2

Paper: PMC9874083
